Paper: PMC5763291
Gene lists read by software from the paper's tables and supplementary files (Rummagene). Names were converted to human gene symbols, whatever the organism studied; row order is not kept.

Column: 12920_2017_304_MOESM5_ESM.docx-0-H5N1_chicken_ileum_1d
Caption: The transcriptome sequencing data from ileum and lung of chicken and quail infected with H**5**  Table S6. Top 10 up-regulated differentially expressed genes (DEGs) in ileum and lung of chicken infected with H5N1 and H5N2. Table S7. Top 10 up-regulated differentially expressed genes (DEGs) in ileum and lung of quail infected with H5N1 and H5N2 (DOCX 27 kb)
Genes (34): APOA4, AREG, CACNG1, CALB1, CASQ2, CCN1, CKMT2, EEF1A2, EGR1, FABP4, FOS, G0S2, HMGA2, IDS, IFI6, IFNL3, LPL, LY6E, LYG2, MX1, MYL1, MYOM2, NPAS2, PLIN1, RASD1, SCD, SIK1, SOCS1, SOCS3, SSTR2, STING1, THRSP, TNNC1, TNNT3

Column: 12920_2017_304_MOESM5_ESM.docx-0-H5N2_chicken_ileum_1d
Genes (31): ALB, AMBP, APOC3, APOH, CALB1, CD72, CYP7A1, ELOVL2, F9, FGA, FGB, FZD6, IDS, IFI6, IL21R, IL4I1, KCNA3, LY6E, MMP7, MX1, OLFM4, ORM1, PDLIM7, PPDPF, PROKR2, PSPH, SCD, SERPINA4, SLC8A3, THRSP, TTR

Column: 12920_2017_304_MOESM5_ESM.docx-1-H5N1_quail_ileum_1d
Genes (22): ACOT12, ANO5, BMP10, COL9A1, DYNC1I1, FZD10, GIP, HAAO, LCT, LECT2, LRRC56, MYBPC3, MYL2, NRXN3, RBP2, RPH3A, SLC22A31, SLC28A3, ST6GAL2, TBX20, TMEM179, UNC80

Column: 12920_2017_304_MOESM6_ESM.docx-0-Unnamed_0; 12920_2017_304_MOESM6_ESM.docx-0-H5N1_chicken_ileum_1_dpi
Caption: cytokine and chemokine genes during the course of influenza A viral infections (Additional file **6**)  Table S8. Differentially expressed immune-related genes in chicken. Table S9. Differentially expressed immune-related genes in quail (DOCX 21 kb)
Genes (21): IFI6, IFIH1, IFNAR1, IFNGR1, IFNL3, IL10RA, IL13RA2, IL16, IL18, IL18R1, IL21R, IL2RA, IL2RG, IL4I1, IL7R, MX1, NFIL3, SOCS1, SOCS3, TLR3, TLR7

Column: 12920_2017_304_MOESM6_ESM.docx-0-H5N1_chicken_ileum_1_dpi_1
Genes (18): IFI6, IFIH1, IFNGR1, IL10RA, IL13RA2, IL16, IL18, IL18R1, IL21R, IL2RA, IL2RG, IL4I1, IL7R, MX1, NFIL3, SOCS1, SOCS3, TLR7

Column: 12920_2017_304_MOESM6_ESM.docx-1-Unnamed_0
Genes (29): CXCL12, DHX58, IFIH1, IL10RA, IL11RA, IL13RA1, IL15, IL16, IL17RA, IL17REL, IL18, IL18R1, IL1R2, IL20RA, IL21R, IL22RA2, IL2RB, IL2RG, IL33R, IL34, IL4I1, IL7R, ILDR2, NFIL3, SOCS1, SOCS3, TLR3, TLR4, TLR7

Column: 12920_2017_304_MOESM3_ESM.docx-0-H1N1
Caption: HTBE cells, which was much higher than the that of DEGs in H1N1 and H**3**  Table S2. Top 30 up-regulated differentially expressed genes (DEGs) for H1N1, H3N2 and H5N1 infected HTBE cells (DOCX 35 kb)
Genes (72): AFP, AP5B1, BATF2, BCL2A1, BCL2L14, BST2, CDC42EP1, CLDN4, CMPK2, CXCL1, CXCL10, CXCL11, CXCL8, ELF3, EPHB3, ETV7, FOS, FOXA1, GBP4, GBP5, GMPR, HCAR3, HELZ2, HERC5, HSH2D, ID1, ID2, ID3, IFI44, IFI44L, IFI6, IFIH1, IFIT1, IFIT2, IFIT3, IFIT5, IL36G, ISG15, ITPKC, KRT34, KRT75, LAMP3, LGALS9, LIF, MMP13, MX1, MX2, NCOA7, NUP210L, OAS1, OAS2, OASL, OCLN, OVOL1, PLAUR, RASGRP3, RIGI, RSAD2, RTP4, SAMD9L, SEMA7A, SERPINB2, SOCS3, THEMIS2, TICAM1, TMCC3, TNFSF13B, TRAF1, TSC22D1, USP18, XAF1, ZBP1

Column: 12920_2017_304_MOESM3_ESM.docx-0-H3N2
Genes (47): APOL3, APOL4, ATF3, ATP6V0A4, BATF2, BST2, CCL5, CMPK2, CX3CL1, CXCL10, CXCL11, DDX60L, ETV7, GBP4, GBP5, GMPR, HELZ2, HERC5, HSH2D, HSPA6, IFI44, IFI44L, IFI6, IFIH1, IFIT1, IFIT2, IFIT3, IRF1, ISG15, LAMP3, LGALS9, MMP13, MX1, MX2, OAS1, OASL, PMAIP1, RIGI, RND1, RSAD2, RTP4, SAMD9L, SECTM1, TENT5A, THEMIS2, TNFSF13B, XAF1

Column: 12920_2017_304_MOESM3_ESM.docx-0-H5N1
Genes (73): AGBL2, ARID1A, ATF3, ATN1, BBC3, BCO2, CCDC169, CCDC62, CCDC81, CCL5, CMPK2, CMYA5, COL12A1, COLEC11, CORIN, CRISPLD2, CXCL10, CXCL11, DIPK1B, EGR1, EP300, EP400, FBXW10, FBXW10B, FER1L6, FOSB, GARIN1A, GBP4, GBP5, HERC5, HSPA6, HSPG2, ID2, IFI44L, IFIT1, IFIT2, IFIT3, IKZF3, IL16, IL6, ITGA7, KDM6B, KIAA1549, KLRC1, KMT2A, KMT2D, LRP1, MAP3K8, NCOA7, NID1, NUP210L, OASL, PCDH9, PMAIP1, POLR2A, PPP1R36, PTGER4, PTPN23, RASD1, RGS16, RIPOR1, RND1, RSAD2, SETD1B, SLC16A12, SON, SRRM2, SYNPO2, TENT5C, TG, TNFAIP3, TRIM69, ZMIZ1
